Paper: PMC10228814
Source: Rummagene, which extracts columns of genes from supplementary tables. Genes are given as human symbols even where the study used another organism, and not in the table's order.

Column: pone.0286262.s001.docx-2-C1
Caption: Data collection tool.(DOCX)  Click here for additional data file
Genes (7): C7, C5, C9, C2, C3, C6, C4A
